Gene lists read by software from the paper's tables and supplementary files (Rummagene). Names were converted to human gene symbols, whatever the organism studied; row order is not kept.

Genes (6): FOXE1 BBS9 CCND2 DIAPH2 FOXO3 FOXL2
Column: pone.0183479.s004.docx-0-S2_Table_Putative_miR-146a_binding_target_genes
Caption: genes from micro array data (FOXO3, FOXL2, DIAPH2, BDNF, CCND2, and FOXE1) (Table 1, **S2 Table**)  Putative miR-146a binding target genes.(DOCX)  Click here for additional data file

Genes (5): CCND2 FOXO3 FOXE1 DIAPH2 BBS9
Column: pone.0183479.s003.docx-0-Gene_name
Caption: of ≥0.35, 214 and 166 genes were found for miR-146a-3pC and for miR-146a-3pG, respectively (**S1 Table**)  Target genes of miR-146aC>G predicted using TargetRank software.(DOCX)  Click here for additional data file

Paper: PMC5571913
